Source: Rummagene, which extracts columns of genes from supplementary tables. Genes are given as human symbols even where the study used another organism, and not in the table's order.

Genes (8): CD19 CD34 CD4 CD48 IL7R KIT PTPRC SLAMF1
Column: 13020_2024_Article_1036.nxml-Table_1-Antibody

Paper: PMC11622653
